Paper: PMC6269571
Source: Rummagene, which extracts columns of genes from supplementary tables. Genes are given as human symbols even where the study used another organism, and not in the table's order.

Column: ijpr-17-1550.nxml--Unnamed_1; ijpr-17-1550.nxml--Unnamed_0
Caption: Mechanism of drug release data of gel formulations‘k’ valueF1F2F3F4F5F6F7F8F9
Genes (7): ATP5PF, F2, F3, F5, F7, F8, F9
